Paper: PMC6160699 (part 3 of 3)
Source: Rummagene, which extracts columns of genes from supplementary tables. Genes are given as human symbols even where the study used another organism, and not in the table's order.

Column: MGG3-6-739-s002.xlsx-Proband_s_cousin_affected-Unnamed_8
Caption: individuals, that is, proband (IV:4) and his maternal cousin (IV:2), respectively (Supporting Information Table **S1**)  Click here for additional data file
Genes (2478): A2M, A2ML1, A4GALT, AAAS, AAGAB, AARS1, AARS2, AATF, ABAT, ABCA1, ABCA12, ABCA3, ABCA4, ABCB1, ABCB11, ABCB4, ABCB6, ABCC1, ABCC11, ABCC2, ABCC6, ABCC8, ABCC9, ABCD1, ABCD3, ABCD4, ABCG2, ABCG8, ABHD12, ABHD5, ABL1, ABO, ACACA, ACAD9, ACADL, ACADS, ACAN, ACAT1, ACAT2, ACBD5, ACE, ACE2, ACHE, ACO2, ACOX1, ACP2, ACP6, ACR, ACSF3, ACTA1, ACTG1, ACTG2, ACTN1, ACTN2, ACTN3, ACTN4, ACVR1, ACVR1B, ACVR2B, ADA, ADA2, ADAMTS10, ADAMTS13, ADAMTS17, ADAMTS18, ADAMTS2, ADAMTSL2, ADAMTSL4, ADAR, ADCY1, ADCY10, ADCY5, ADCY6, ADD1, ADD3, ADGRA3, ADGRG1, ADGRV1, ADH1B, ADH1C, ADK, ADNP, ADRA2B, ADRA2C, ADRB1, ADRB2, ADRB3, AFG3L2, AFP, AGA, AGBL1, AGL, AGPAT2, AGPS, AGRN, AGT, AGTR1, AGXT, AHCY, AHDC1, AICDA, AIP, AIPL1, AK1, AK2, AKAP3, AKAP9, AKR1C4, AKR1D1, AKT1, AKT2, ALB, ALDH3A2, ALDH4A1, ALDH5A1, ALDH6A1, ALDH7A1, ALDOB, ALG1, ALG3, ALG6, ALG8, ALG9, ALK, ALMS1, ALOX12B, ALOX5AP, ALOXE3, ALPK3, ALPL, ALS2, ALX3, ALX4, AMACR, AMH, AMN, AMPD2, AMPD3, ANGPTL3, ANGPTL4, ANK1, ANK3, ANKH, ANKK1, ANKLE2, ANKRD11, ANKRD26, ANKS6, ANLN, ANO10, ANO3, ANO5, ANOS1, ANTXR1, ANTXR2, ANXA5, AP2S1, AP3B1, AP4E1, AP4M1, APBB2, APC, APCDD1, APCS, APIP, APOA2, APOA5, APOB, APOC3, APOL1, APOL2, APOL4, APTX, AQP2, AQP3, AQP7, AR, ARFGEF2, ARHGAP26, ARHGAP31, ARHGEF10, ARHGEF15, ARID1B, ARID3B, ARMC5, ARNT2, ARSA, ARSB, ARSI, ARSL, ART4, ARVCF, ASAH1, ASB10, ASCL1, ASL, ASNS, ASPH, ASPM, ASPN, ASPNAT, ASXL1, ASXL3, ATF6, ATG16L1, ATG9B, ATIC, ATL1, ATM, ATN1, ATP10A, ATP13A2, ATP13A4, ATP1A3, ATP2A1, ATP2B2, ATP2B3, ATP2B4, ATP2C1, ATP5F1A, ATP6AP1, ATP6AP2, ATP6V0A2, ATP6V0A4, ATP6V1B1, ATP7A, ATP7B, ATP8A2, ATP8B1, ATR, ATXN1, ATXN2, ATXN3, ATXN7, AURKA, AURKC, AVPR1A, AXIN1, AXIN2, B3GALNT2, B3GAT3, B3GLCT, B3GNT2, B4GALNT1, B4GALT7, B4GAT1, B9D1, B9D2, BAAT, BAG3, BANK1, BAP1, BARD1, BAX, BBOF1, BBS1, BBS12, BBS2, BBS4, BBS5, BBS7, BBS9, BCAM, BCAT1, BCKDHA, BCKDK, BCL10, BCL6, BCL7A, BCL9, BCO1, BCOR, BCR, BCS1L, BDNF, BEAN1, BEST1, BFSP1, BFSP2, BHLHA9, BHLHE40, BICC1, BICD2, BIN1, BLK, BLM, BLNK, BLOC1S3, BMERB1, BMP2, BMP4, BMPER, BMS1, BRAF, BRAT1, BRCA1, BRCA2, BRF1, BRIP1, BRWD3, BSG, BSN, BSND, BTD, BTNL2, BUB1B, C17orf78, C19orf12, C1QA, C1QB, C1QC, C1R, C2CD3, C3, C5, C6, C7, C8A, C8B, C9orf72, CA8, CABP2, CACNA1A, CACNA1B, CACNA1C, CACNA1D, CACNA1H, CACNA1S, CACNA2D4, CACNB2, CACNB4, CAD, CALCR, CALD1, CALM1, CALR, CALR3, CAMTA1, CANT1, CAPN10, CAPN3, CARD11, CARD14, CARS2, CASP12, CASP8, CASQ2, CASR, CAT, CATSPER1, CAV3, CBS, CBX2, CC2D1A, CC2D2A, CCDC22, CCDC28B, CCDC33, CCDC40, CCDC50, CCDC78, CCDC88C, CCL2, CCND1, CCNO, CCNQ, CCR2, CCR5, CCT5, CD151, CD19, CD207, CD244, CD27, CD2AP, CD320, CD36, CD3G, CD4, CD40, CD44, CD79B, CD82, CD96, CDAN1, CDCA7L, CDH13, CDH15, CDH23, CDH3, CDH9, CDHR1, CDHR2, CDIN1, CDK5RAP2, CDKN1B, CDKN2A, CDON, CDSN, CDT1, CEACAM16, CEBPA, CENPF, CENPP, CENPU, CEP120, CEP152, CEP164, CEP19, CEP290, CEP41, CEP43, CEP63, CEP83, CERKL, CERS3, CERT1, CES1, CETP, CFAP298, CFAP410, CFAP53, CFB, CFD, CFH, CFHR5, CFI, CFL2, CFTR, CHAT, CHCHD2, CHD1L, CHD2, CHD8, CHI3L1, CHIT1, CHMP1A, CHMP2B, CHMP4B, CHN1, CHRNA1, CHRNA3, CHRNA4, CHRNA7, CHRNB2, CHRND, CHRNG, CHSY1, CIAPIN1, CIDEC, CIITA, CILP, CKAP2L, CLCN1, CLCN2, CLCN7, CLCNKA, CLCNKB, CLDN1, CLDN23, CLDN4, CLEC4M, CLIC5, CLMP, CLN5, CLTCL1, CLU, CMPK1, CNBP, CNGB1, CNGB3, CNKSR3, CNNM2, CNOT9, CNTN1, CNTN2, CNTN3, CNTN5, CNTNAP1, CNTNAP2, COA6, COA8, COASY, COCH, COG1, COG4, COG5, COG6, COL10A1, COL11A1, COL11A2, COL12A1, COL13A1, COL17A1, COL18A1, COL1A1, COL1A2, COL27A1, COL2A1, COL3A1, COL4A1, COL4A2, COL4A3, COL4A4, COL4A5, COL4A6, COL5A1, COL5A2, COL6A1, COL6A2, COL6A3, COL7A1, COL8A2, COL9A1, COL9A2, COL9A3, COLEC11, COLEC12, COLQ, COMT, COQ2, COQ4, COQ7, COQ8A, COQ8B, CORIN, CORO1A, COX10, COX6B1, CP, CPA1, CPAP, CPN1, CPOX, CPS1, CPT1A, CPT2, CR1, CR2, CRADD, CRAT, CRB1, CRB2, CRBN, CREBBP, CRELD1, CRIPTO, CRLF1, CRPPA, CRTAP, CRYAA, CRYBA4, CRYBB2, CRYBB3, CRYGB, CRYGD, CRYM, CSF1R, CSF2RB, CSH1, CSN3, CST3, CSTA, CTC1, CTDP1, CTDSP2, CTHRC1, CTLA4, CTNS, CTSA, CTSB, CTSC, CTSF, CTSK, CUBN, CUL3, CUL7, CWF19L1, CX3CR1, CXCL12, CXCR1, CYB5R3, CYBA, CYC1, CYFIP1, CYP11B1, CYP11B2, CYP17A1, CYP19A1, CYP1B1, CYP21A2, CYP24A1, CYP2A6, CYP2B6, CYP2D6, CYP2R1, CYP4V2, D2HGDH, DAG1, DAGLA, DAOA, DARS1, DAZL, DBH, DBT, DCC, DCDC2, DCHS1, DCLRE1C, DCPS, DCTN5, DDB2, DDC, DDHD1, DDHD2, DDIT3, DDOST, DDR2, DDX11, DDX52, DDX59, DEAF1, DEK, DES, DGKD, DGKE, DHCR24, DHCR7, DHDDS, DHFR, DHRS11, DHTKD1, DIABLO, DIAPH2, DIAPH3, DICER1, DIP2B, DIS3L2, DISC1, DKC1, DLAT, DLC1, DLD, DLEC1, DLG3, DLL3, DMD, DMGDH, DMP1, DMPK, DMRT1, DMTF1, DMXL2, DNAAF1, DNAAF3, DNAAF4, DNAAF5, DNAH11, DNAH5, DNAH9, DNAI2, DNAJC13, DNAJC6, DNAL4, DNASE1, DNASE1L3, DNM1, DNM2, DNMT1, DNMT3A, DNMT3B, DOC2A, DOCK2, DOCK6, DOCK7, DOCK8, DOK7, DPAGT1, DPM2, DPP6, DPY19L2, DPYD, DPYSL5, DRC1, DRC2, DRC4, DRD2, DRD3, DRD4, DRD5, DSC2, DSC3, DSE, DSG2, DSG4, DSP, DSPP, DST, DSTYK, DTHD1, DTNA, DUOX2, DUOXA1, DUOXA2, DUSP6, DVL1, DYNC1H1, DYNC2H1, DYNC2I1, DYNC2I2, DYRK1A, DYSF, EARS2, EBP, ECEL1, ECHS1, EDAR, EDARADD, EDN1, EDNRA, EDNRB, EEF1A2, EEF2, EFEMP2, EFHC1, EGF, EGFR, EGLN1, EGR2, EHHADH, EHMT1, EIF2AK3, EIF2AK4, EIF2B3, EIF2B5, EIF4A3, EIF4G1, ELAVL4, ELN, ELP1, ELP4, EMC1, EMG1, EMP2, EN2, ENG, EOGT, EPCAM, EPG5, EPHA2, EPHB2, EPHX1, EPHX2, EPM2A, EPRS1, EPS8, EPX, ERCC1, ERCC4, ERCC6, ERCC6L2, ERCC8, ERMARD, ESCO2, ESPN, ESR1, ESRRB, ETFB, ETFDH, EVC, EVC2, EVPLL, EXOSC3, EXOSC8, EXPH5, EXT1, EXT2, EYA1, EYS, EZH2, F11, F12, F13A1, F13B, F2, F5, FA2H, FAAH, FAM110A, FAM111B, FAM161A, FAM161B, FAM193B, FAM20A, FAM20C, FAM50A, FAN1, FANCA, FANCC, FANCD2, FANCE, FANCI, FANCL, FARS2, FAS, FASN, FAT4, FBF1, FBLN1, FBLN5, FBN1, FBN2, FBP1, FBP2, FBXO17, FBXO38, FBXO7, FCGR1A, FCGR2A, FCGR2B, FCGR3A, FCGR3B, FDFT1, FECH, FERMT1, FERMT3, FFAR4, FGA, FGF20, FGF9, FGFR2, FGFR3, FGFR4, FGG, FIG4, FIGLA, FIP1L1, FKBP10, FKBP6, FKTN, FLCN, FLG, FLII, FLNB, FLNC, FLRT1, FLRT3, FLT3, FLT4, FLVCR2, FMN2, FMO3, FMO5, FN1, FOXC1, FOXD3, FOXE1, FOXI1, FOXP1, FOXP2, FOXRED1, FRAS1, FREM1, FREM2, FRMD7, FSCN2, FSHB, FSHR, FTCD, FTL, FUS, FUT1, FUT2, FUT3, FUT6, FUZ, FXN, FXYD2, FYCO1, FZD6, FZD9, FZR1, G6PC1, GAA, GABBR2, GABRA2, GABRA5, GABRA6, GABRB1, GABRB3, GABRD, GABRG2, GABRG3, GAD1, GAL, GALC, GALNS, GALNT12, GATA2, GATA3, GATA4, GATA6, GATM, GBA1, GBA2, GBE1, GCDH, GCH1, GCKR, GCLC, GCLM, GCNT2, GCSH, GDAP1, GDF3, GFER, GFI1, GFI1B, GFPT1, GGCX, GGNBP2, GGT1, GGTLC2, GH1, GHR, GHSR, GIGYF2, GIPR, GJA3, GJA5, GJB2, GJB3, GJB4, GJD2, GLB1, GLCCI1, GLDC, GLI2, GLI3, GLIS2, GLIS3, GLRB, GLUL, GLYAT, GM2A, GMPPB, GNA11, GNAI2, GNAI3, GNAO1, GNAQ, GNAS, GNAT2, GNB1L, GNB4, GNPAT, GNPTAB, GNRH1, GNS, GOLGA5, GOLGA6D, GORAB, GOSR2, GP1BA, GP6, GP9, GPC3, GPC6, GPD2, GPI, GPIHBP1, GPX1, GPX4, GRHL2, GRHL3, GRHPR, GRIA3, GRID1, GRID2, GRIN1, GRIN2B, GRIP1, GRK1, GRM1, GRM5, GRM6, GRXCR2, GSDME, GSTO1, GSTZ1, GTPBP3, GUCA1B, GUCY1A1, GUCY2C, GUCY2D, GUSB, GYG1, GYPA, GYPB, GYS1, GYS2, H6PD, HABP2, HACD1, HADH, HADHB, HAL, HAVCR1, HAX1, HBA2, HBB, HBG1, HBG2, HCFC1, HCN4, HDAC4, HDAC8, HEPACAM, HERC2, HEXA, HEXB, HEXIM1, HFE, HFM1, HGD, HGF, HGSNAT, HIBCH, HIRA, HK1, HLA-A, HLA-B, HLA-C, HLA-DPB1, HLA-DQA1, HLA-DQB1, HLA-DRB1, HLA-DRB5, HLA-G, HMBS, HMCN1, HMGA1, HMGCL, HMGCR, HMGCS2, HMMR, HMX1, HNF1A, HNF1B, HNMT, HNRNPDL, HNRNPU, HOGA1, HOXA1, HOXB1, HPD, HPGD, HPS1, HPS3, HPS4, HPS5, HPSE2, HR, HRAS, HRG, HS1BP3, HS6ST1, HSD11B1, HSD17B4, HSD3B7, HSPA4L, HSPB1, HSPB3, HSPD1, HSPG2, HTR2A, HTR5A, HTT, HUWE1, HYCC1, HYDIN, IARS2, ICAM1, ICOS, IDH2, IDUA, IER3IP1, IFIH1, IFITM3, IFITM5, IFNAR2, IFNG, IFNGR1, IFNL3, IFRD1, IFT122, IFT140, IFT54, IFT80, IGF2R, IGFALS, IGFBP7, IGHMBP2, IGSF1, IGSF10, IGSF3, IHH, IKBKB, IKZF1, IL10RA, IL10RB, IL12RB1, IL13, IL17RA, IL17RC, IL17RD, IL18, IL1B, IL1RAPL1, IL1RN, IL2, IL21, IL23R, IL31RA, IL4R, IL6R, IL7R, ILDR1, IMPG1, IMPG2, INF2, ING1, INPP5F, INPPL1, INS, INSL3, INSR, INVS, IQCB1, IRAK3, IRF3, IRF4, IRF5, IRF6, IRF7, IRS2, IRX5, ISCU, ISG15, ITGA3, ITGA6, ITGA7, ITGA8, ITGAM, ITGB2, ITGB3, ITGB4, ITGB6, ITIH4, ITPA, ITPR1, ITPR2, ITPR3, IYD, JAG1, JAGN1, JAK2, JAM3, JMJD8, JPH2, JPH3, JUP, KALRN, KANK1, KANK2, KANSL1, KAT6B, KATNB1, KBTBD13, KCNA1, KCNA2, KCNA5, KCNE1, KCNH1, KCNH2, KCNH5, KCNJ11, KCNJ13, KCNJ5, KCNJ6, KCNK18, KCNK3, KCNK9, KCNMA1, KCNN4, KCNQ1, KCNQ2, KCNT1, KCNV2, KCTD1, KCTD17, KCTD7, KDM1A, KDM5C, KDM6A, KDR, KDSR, KERA, KHDC3L, KHK, KIAA0319, KIAA0586, KIAA1549, KIF14, KIF1A, KIF1C, KIF21A, KIF22, KIF4A, KIF5C, KIF7, KIFBP, KIR3DL1, KIR3DL2, KIRREL3, KISS1, KIT, KIZ, KL, KLF1, KLF11, KLHL10, KLHL3, KLHL40, KLK1, KLK4, KLKB1, KMT2A, KNG1, KNL1, KPTN, KRAS, KRIT1, KRT1, KRT10, KRT12, KRT13, KRT14, KRT16, KRT18, KRT19, KRT2, KRT25, KRT3, KRT4, KRT5, KRT6A, KRT6B, KRT6C, KRT71, KRT74, KRT75, KRT8, KRT81, KRT83, KRT86, KRT9, KYNU, L2HGDH, LAMA1, LAMA2, LAMA3, LAMA4, LAMB1, LAMB3, LAMC1, LAMC2, LAMC3, LAMP2, LARGE1, LARP7, LARS1, LARS2, LAT2, LBR, LCA5, LCT, LDB3, LDHA, LDHB, LDLR, LDLRAD2, LEPR, LEPROT, LFNG, LGI1, LGR4, LHCGR, LHX1, LHX3, LHX4, LIAT1, LIFR, LIG1, LIMK1, LINGO1, LINS1, LIPA, LIPC, LIPF, LIPH, LIPI, LIPN, LIPT1, LLGL1, LMAN1, LMBRD1, LMF1, LMNA, LMNB1, LMNB2, LMO1, LMO2, LMX1B, LONP1, LOXHD1, LOXL1, LPA, LPIN1, LPL, LPP, LRAT, LRIG1, LRIG2, LRIT3, LRP2, LRP4, LRP5, LRP6, LRP8, LRPAP1, LRPPRC, LRRC8A, LRRK2, LSS, LTA, LTBP2, LTBP4, LYRM4, LZTR1, LZTS1, MAB21L2, MAD1L1, MAF, MAGEL2, MAGI1, MAGI2, MAK, MAML2, MAN1B1, MANBA, MAP2K2, MAP3K1, MAP4K2, MAPK8IP1, MAPT, MARVELD2, MASP1, MASP2, MASTL, MAT1A, MATN3, MATR3, MAX, MAZ, MBD1, MBL2, MBP, MC1R, MC2R, MC3R, MCC, MCCC1, MCCC2, MCM4, MCM8, MCM9, MCPH1, MDGA2, MECOM, MED13L, MED17, MED23, MEF2A, MEFV, MEGF10, MEGF8, MELTF, MEN1, MEOX2, MESP2, MET, MFAP5, MFHAS1, MFN2, MFRP, MFSD8, MGME1, MGP, MINDY4, MIP, MIPEP, MLH1, MLH3, MLLT10, MLPH, MLYCD, MMACHC, MMADHC, MME, MMP1, MMP13, MMP14, MMP19, MMP2, MMP20, MMP3, MMP8, MMP9, MMUT, MOCS1, MOCS2, MOG, MOGS, MORC2, MOSMO, MPC1, MPDU1, MPDZ, MPL, MR1, MRAP2, MRS2, MRTO4, MSH2, MSH3, MSR1, MSRA, MSX1, MSX2, MTAP, MTCH1, MTFMT, MTHFD1, MTHFR, MTMR10, MTMR9, MTO1, MTOR, MTPAP, MTR, MTRR, MTTP, MUC1, MUC5AC, MUC5B, MUC7, MUSK, MVD, MXI1, MYBPC1, MYBPC3, MYEF2, MYH11, MYH14, MYH2, MYH3, MYH6, MYH7, MYH8, MYH9, MYL3, MYLK, MYO15A, MYO18B, MYO19, MYO1E, MYO3A, MYO5A, MYO5B, MYO6, MYO7A, MYO9B, MYOC, MYOT, MYPN, MYT1L, NAA16, NAGA, NAGLU, NAGS, NALCN, NANOS1, NANOS3, NAT2, NAT8, NBAS, NBEAL2, NBN, NBPF10, NBPF11, NBPF12, NBPF20, NCF1, NCF4, NCOA4, NDE1, NDST1, NDUFA10, NDUFAF2, NDUFAF4, NDUFAF6, NDUFB3, NDUFS2, NDUFS4, NDUFS7, NDUFV1, NDUFV2, NEB, NECTIN1, NECTIN4, NEFH, NEFL, NEK1, NEK2, NEK9, NEUROD1, NEXN, NF1, NF2, NFKB1, NFKB2, NFKBIA, NFKBIL1, NFU1, NHLRC1, NID2, NIN, NINJ1, NIPA1, NIPA2, NIPAL4, NKX2-5, NKX3-2, NLGN1, NLGN3, NLGN4X, NLRC4, NLRP1, NLRP12, NLRP3, NME8, NNT, NOBOX, NODAL, NOL8, NOMO1, NOP16, NOP56, NOS3, NOTCH1, NOTCH2, NOTCH3, NPAP1, NPC1, NPHP1, NPHP3, NPHP4, NPHS1, NPHS2, NPR2, NPSR1, NQO1, NQO2, NR2E3, NR3C2, NR5A1, NRCAM, NRG1, NRROS, NRXN2, NRXN3, NSD1, NSDHL, NSUN2, NT5C2, NT5E, NTNG1, NTRK1, NTRK2, NUBPL, NUMA1, NUP155, NUP214, NUP62, OAS1, OAT, OBSL1, OCA2, ODAD1, ODAD2, ODAD3, ODC1, OGDH, OGG1, OGN, OPA1, OPA3, OPLAH, OPTN, OR2J3, ORAI1, ORC4, OSMR, OTOA, OTOF, OTOG, OTOGL, OTUD7A, OXTR, P2RX2, P2RX6, P2RY12, P3H1, P3H2, PACRG, PACS1, PAH, PALB2, PALLD, PANK2, PAPOLG, PAPSS2, PAX1, PAX3, PAX4, PAX5, PAX6, PAX7, PAX9, PAXIP1, PBX1, PCBD1, PCCA, PCDH15, PCK1, PCK2, PCLO, PCM1, PCNT, PCNX4, PCSK1, PCSK9, PDCD1, PDCD2, PDCD6, PDE11A, PDE3A, PDE4D, PDE6B, PDE6C, PDE6H, PDE8B, PDGFB, PDGFRA, PDGFRL, PDHB, PDHX, PDK3, PDLIM4, PDLIM7, PDP1, PDZD7, PEMT, PER2, PEX1, PEX10, PEX16, PEX2, PEX5, PEX6, PFKL, PFKM, PGM3, PGR, PHC1, PHF11, PHGDH, PHIP, PHKG2, PHYH, PHYKPL, PI4KA, PICALM, PIEZO1, PIEZO2, PIGA, PIGN, PIGO, PIGT, PIK3R1, PIK3R2, PIK3R5, PIKFYVE, PINK1, PIP5K1C, PITPNM3, PITX1, PKD1, PKD2, PKHD1, PKLR, PKP1, PLA2G4A, PLA2G5, PLA2G6, PLA2G7, PLAT, PLCB1, PLCB2, PLCB4, PLCD1, PLCE1, PLCG2, PLD3, PLEC, PLEKHA1, PLEKHG2, PLEKHG5, PLG, PLIN1, PLK4, PLOD1, PLOD2, PLOD3, PML, PMP22, PMS2, PMVK, PNLIP, PNPLA1, PNPLA2, PNPLA6, PNPO, PNPT1, POC1B, POF1B, POFUT1, POGLUT1, POGZ, POLE, POLH, POLQ, POLR1A, POLR1G, POLR3B, POMC, POMGNT1, POMGNT2, POMT1, POMT2, PON1, POR, POU3F4, POU6F2, PPARG, PPARGC1B, PPP1R3A, PPP1R3B, PPP2R1B, PPP2R2B, PPT1, PRAG1, PRAME, PRCD, PRDM12, PRDM16, PRDM5, PRDM8, PRF1, PRG2, PRG4, PRICKLE1, PRICKLE2, PRIMPOL, PRKACG, PRKAG2, PRKAG3, PRKCA, PRKCD, PRKCG, PRKCH, PRKD2, PRKDC, PRKG1, PRKN, PRNP, PROC, PRODH, PROKR2, PROM1, PROP1, PROS1, PROZ, PRPF31, PRPF4, PRPH2, PRRT2, PRSS1, PRSS12, PRSS56, PRX, PSAT1, PSEN1, PSEN2, PSMA6, PSPH, PTCH1, PTCH2, PTCHD1, PTEN, PTF1A, PTGER2, PTGIS, PTH, PTPN12, PTPN14, PTPN22, PTPRC, PTPRF, PTPRJ, PTPRO, PTPRQ, PTPRR, PTPRU, PTPRZ1, PUS10, PXDN, PXMP2, PYCR1, PYCR2, PYGL, QDPR, QPRT, RAB29, RAB3GAP1, RAC2, RAD50, RAD51C, RAG1, RAI1, RANBP2, RAPGEF4, RARA, RARS1, RARS2, RASA2, RASGRP2, RASSF1, RB1CC1, RBFOX2, RBFOX3, RBM15, RBM20, RBMX, RBP3, RBPJ, RCBTB1, RECQL4, REEP1, RELN, REN, RET, RETN, RFT1, RFX5, RFX6, RFXAP, RGR, RGS9, RGS9BP, RHBDF2, RHD, RIGI, RIMS1, RIN2, RIPK4, RIPOR2, RIT1, RLBP1, RMND1, RNASEL, RNF125, RNF168, RNF212, RNF213, RNF216, RNF4, ROGDI, ROM1, ROR2, RP1, RP1L1, RPGRIP1L, RPL10, RPL11, RPS14, RPS26, RPS29, RPSA, RRAS2, RRM2B, RSPH14, RSPH4A, RSPO4, RTEL1, RTN4IP1, RTTN, RUBCN, RUNX1, RXFP2, RXRB, RYR1, RYR2, RYR3, SACK1G, SACK1H, SACS, SAG, SALL1, SALL4, SAMD9, SANBR, SARDH, SARS2, SASS6, SATB2, SBF1, SBF2, SC5D, SCARB1, SCARB2, SCARF2, SCN10A, SCN11A, SCN1A, SCN1B, SCN2A, SCN3B, SCN4A, SCN5A, SCN8A, SCN9A, SCNN1A, SCNN1B, SCO2, SCP2, SDC3, SDCCAG8, SDHA, SDHAF1, SDHB, SEC14L3, SEC23A, SEC23B, SEC24D, SEC63, SELENON, SELP, SEMA3A, SEMA3E, SEMA7A, SEPSECS, SEPTIN12, SEPTIN9, SERPINA3, SERPINA6, SERPINB10, SERPINB2, SERPINB6, SERPINB7, SERPINC1, SERPINF1, SERPING1, SERPINH1, SETBP1, SETX, SEZ6L2, SF3B1, SF3B4, SFTPA1, SFTPA2, SFTPB, SFTPC, SFXN4, SGCA, SGCD, SGCG, SGO1, SGSH, SGSM2, SH2B1, SH2B3, SH3BP2, SH3GL1, SH3PXD2B, SH3TC2, SHANK1, SHANK2, SHANK3, SHH, SHROOM4, SI, SIAE, SIGMAR1, SIK1, SIL1, SIMC1, SIPA1L2, SIX3, SIX5, SIX6, SKI, SKIC2, SKIC3, SLC10A2, SLC11A1, SLC11A2, SLC12A1, SLC12A3, SLC12A5, SLC12A6, SLC14A1, SLC16A1, SLC16A12, SLC16A2, SLC17A3, SLC17A5, SLC17A9, SLC19A1, SLC19A2, SLC19A3, SLC1A1, SLC1A3, SLC1A4, SLC20A2, SLC22A12, SLC22A4, SLC22A5, SLC24A1, SLC24A4, SLC24A5, SLC25A1, SLC25A12, SLC25A13, SLC25A15, SLC25A19, SLC25A38, SLC25A4, SLC25A46, SLC26A1, SLC26A2, SLC26A3, SLC29A3, SLC2A1, SLC2A9, SLC30A2, SLC33A1, SLC34A2, SLC34A3, SLC35A1, SLC35G5, SLC36A2, SLC37A4, SLC38A8, SLC39A13, SLC39A4, SLC39A5, SLC39A8, SLC3A1, SLC40A1, SLC45A2, SLC46A1, SLC47A2, SLC49A4, SLC4A11, SLC4A4, SLC51A, SLC52A1, SLC52A2, SLC52A3, SLC5A10, SLC5A11, SLC67A1, SLC6A1, SLC6A19, SLC6A2, SLC6A20, SLC6A5, SLC6A8, SLC7A14, SLC7A7, SLC7A8, SLC7A9, SLC9A1, SLC9A9, SLCO1B1, SLCO1B3, SLITRK6, SLTM, SLX4, SMAD3, SMAD7, SMARCA2, SMARCA4, SMARCAD1, SMARCE1, SMC3, SMCHD1, SMO, SMOX, SMPD1, SMYD4, SNAP25, SNAP29, SNCB, SNIP1, SNRNP200, SNX22, SOAT1, SOBP, SOD3, SORD, SORL1, SORT1, SOS2, SOX10, SOX7, SOX9, SP110, SP7, SPAG1, SPARC, SPART, SPATA7, SPECC1L, SPEG, SPG11, SPG7, SPINK5, SPPL2C, SPRED1, SPRTN, SPTA1, SPTAN1, SPTB, SPTBN2, SPTLC2, SQSTM1, SRC, SRCAP, SRD5A2, SRGAP1, SSTR5, ST14, ST3GAL3, ST8SIA2, STAC3, STAG3, STAR, STAT1, STAT4, STH, STIL, STING1, STK11, STOX1, STRADA, STRC, STRN3, STT3A, STT3B, STX16, STX1A, STXBP2, SUFU, SUGCT, SUMF1, SUMO4, SUOX, SUSD3, SYN1, SYN2, SYNE1, SYNE2, SYNE4, SYNGAP1, SYNJ1, SYNRG, TAB2, TACR3, TADA2A, TAF4B, TAL1, TAOK2, TAP2, TAS2R16, TAS2R38, TBC1D24, TBC1D4, TBK1, TBL2, TBP, TBX1, TBX15, TBX18, TBX19, TBX4, TBX5, TBX6, TBXA2R, TBXAS1, TBXT, TCF12, TCF3, TCF4, TCF7L1, TCIRG1, TCOF1, TCTN2, TDRD7, TEAD1, TECPR2, TECTA, TEK, TENM3, TENM4, TET2, TEX11, TF, TFE3, TFG, TFR2, TG, TGDS, TGFB1, TGFBR1, TGFBR2, TGM1, TGM5, TGM6, TH, THAP7, THBS2, THOC6, THPO, TICAM1, TIMM23B, TIMP3, TIRAP, TJP2, TK2, TLCD3B, TLL1, TLR1, TLR2, TLR3, TLR5, TLR6, TMC1, TMC6, TMC8, TMEM127, TMEM165, TMEM191B, TMEM216, TMEM231, TMEM38B, TMEM43, TMEM67, TMEM80, TMIE, TMPRSS15, TMPRSS3, TMPRSS4, TMPRSS6, TNC, TNFRSF10B, TNFRSF11A, TNFRSF11B, TNFRSF13B, TNFRSF1A, TNFRSF4, TNFSF11, TNFSF14, TNK2, TNNI2, TNNT1, TNNT2, TNPO3, TNXB, TOP3B, TOR1A, TP53, TPCN2, TPH2, TPM1, TPMT, TPO, TPRN, TRAF3IP2, TRAPPC11, TRAPPC9, TRDN, TREH, TRH, TRIM33, TRIOBP, TRIP11, TRMT5, TRNT1, TRPA1, TRPC3, TRPC6, TRPM1, TRPM4, TRPM6, TRPM7, TRPS1, TRPV3, TRPV4, TSC1, TSEN2, TSEN34, TSFM, TSHB, TSHR, TSHZ1, TSPAN12, TSPYL1, TTBK2, TTC21B, TTC7A, TTI2, TTLL5, TTN, TTPA, TUB, TUBA1A, TUBA1B, TUBB, TUBB1, TUBB2A, TUBB2B, TUBB3, TUBB4A, TUBG1, TUBGCP5, TUBGCP6, TULP1, TXNRD2, TYK2, TYMP, TYRP1, UBR1, UCP1, UCP3, UFSP2, UGT2B17, ULK3, UMOD, UMPS, UNC13A, UNC13D, UNC45B, UNC93B1, UPB1, UQCC3, UROC1, USB1, USF1, USH1C, USH2A, USP31, USP34, USP35, USP46, USP48, USP8, UVSSA, VAMP1, VARS1, VARS2, VCAM1, VCAN, VCL, VCP, VCX, VDR, VEGFA, VEGFC, VNN1, VPS11, VPS13A, VPS13B, VPS13C, VPS33B, VPS35, VPS37A, VPS53, VPS54, VRK1, VRK2, VSIG2, VSX1, VWF, WASHC4, WDR11, WDR19, WDR35, WDR48, WDR53, WDR62, WDR72, WDR73, WDR81, WFS1, WHRN, WIPF1, WNK1, WNT10A, WNT10B, WRN, WT1, WWC1, WWOX, WWTR1, XBP1, XDH, XPA, XPC, XPNPEP2, XRCC4, YPEL1, ZDHHC19, ZFAT, ZFHX3, ZFHX4, ZFP57, ZFPM2, ZFR, ZFYVE26, ZFYVE27, ZG16, ZMPSTE24, ZMYND10, ZMYND11, ZNF141, ZNF276, ZNF280B, ZNF335, ZNF365, ZNF408, ZNF423, ZNF469, ZNF592, ZNF750, ZP1
